Paper: PMC9638027
Gene lists read by software from the paper's tables and supplementary files (Rummagene). Names were converted to human gene symbols, whatever the organism studied; row order is not kept.

Column: mmc2.xlsx-full_sheet-Table_of_potential_SIO-derived_compenents_that_could_contribute_to_ILC_support_and_differentiation_in_co-culture
Caption: al., 2015, and basally secreted growth factors from Bmp, Wnt, Fgf, and Tgf families (**Data S1**)  Data S1. Analyzed RNA sequencing data comparing IECs from SIOs cultured with ILCs versus SIOs cultured with ILC medium
Genes (433): CDPF1 ERFE CCDC9 MRPL2 KITLG MMP14 TMEM131 TBC1D5 CIAO2A MANF NPDC1 RHBDD1 TXLNA EDN2 ATRN PCSK6 GDF11 SEMA3C FAM3A MMP15 DONSON IQCB1 LEAP2 WDR19 LYPD8 MMP7 NTN4 FGL1 ANGPT2 SMDT1 TGFB1 ACRBP WDR36 MUC13 CCN2 CSF1 CYRIB CMTM6 REEP5 TFIP11 BMP7 MTUS1 TGFBI SASH1 IGFBP4 DYNC2I1 PLEKHH3 FGFBP1 C18orf54 SPECC1L MESD VPS54 RASAL2 TMEM237 UBXN4 APOA4 SERAC1 ADM2 CHGB GSE1 LAMB1 FKTN CCL25 SPINT2 ABITRAM MFGE8 SLC38A9 ADM SLIT2 ZC3H7A TBC1D14 TMED1 BBS1 PAPPA2 RSPH3 CXCL16 BAZ2B COL11A2 FCGBP ZSWIM6 RPGRIP1 TNFSF13B DENND4B SEC23B CTF1 SEMA3B IFTAP TTR VEGFB AIMP1 SPATA2 HGFAC SAMD9L FGF19 LRIG1 BTC DAND5 RBBP8NL CMTM4 PLAT SPINK1 PLEKHG1 IDE SRBD1 MEGF8 PCSK5 TULP3 METRN C2CD4C LIME1 ATP13A3 TMEM214 CFL2 CEP83 PRADC1 VWA2 SLC46A3 FAM174A NAT14 AGR2 MFAP3 MIMS2 BBS9 BMP3 GLB1L SHLD2 CX3CL1 STEEP1 ANGPTL4 GRN LIF KBTBD3 PRSS8 CUEDC2 WDR73 GET1 KRCC1 PDZD8 PCSK9 EDN1 EPS8L3 MMP28 BIVM SERPINI1 TSKU TFPI2 COL20A1 JAG1 TNFAIP2 SEPTIN8 THBS1 VEGFA LAMA3 PRSS36 CFB INSL6 NAMPT LCA5 PAPLN BMP1 CST6 PLBD2 TPSG1 PRXL2A CRTAP C17orf75 KATNIP TMEM218 BLOC1S5 MALSU1 SMOC2 C11orf24 JAG2 LGALS3 RPRD1A PDZD11 PRSS12 WNT3 WDR1 SLC39A8 NID2 PDZK1IP1 TOR2A FRY CKLF CELA1 TIMP3 C1QTNF12 DDRGK1 PARM1 BMP2 FAM114A1 SPRED3 TMEM94 EDN3 SPINT1 ITPRIP SESTD1 F8 FAM20A FAM3C GRAMD2B TOGARAM1 ASXL2 SOCS5 LAD1 KIAA0232 ADAMTSL5 TMEM17 GHRL MATN2 IL18 MTCL2 CHMP1A C1RL IFT81 PRPSAP1 TMEM25 KLHL5 TMEM216 TINAGL1 TCTN1 APOO TF TRIP6 COBLL1 SMTN SPOP TMEM107 ZSWIM8 ZC3H13 TM2D2 AFP FGFBP3 SLC39A10 APLP1 TCTN2 DOK7 CDC42EP1 SLC44A2 TEX264 CFI IFT25 HDGF DMXL1 FGL2 KIAA0825 CYB5D2 MIA CHID1 LLPH TMEM45B IL18BP GREB1L APOA2 CFAP36 CCL28 DCBLD1 TNFSF15 IFT140 ODAD1 IFT172 WNT9B C1QTNF1 FLT3LG EFCAB7 IFT70A TFF3 SLF2 PRSS16 EPB41L4A ANGPTL8 PCSK4 LRP4 IFT22 REG3G AREG EFEMP2 CCDC93 FAM3B CPD CPQ TINAG SESN3 UQCC3 APOOL REG4 DHX57 PCDH19 NPC2 MIF TBC1D16 NPTX1 ZFC3H1 TMEM97 TTC23 GAS6 SCAPER TMEM138 PABIR1 USP34 CRYBG1 BRI3BP ATG16L2 ARL13B ECM1 POSTN IFT80 TWSG1 IK ZSWIM5 ARPC1A NPHP3 LAMC1 GLIPR1 PTHLH DLL1 PGC VEGFC PLEKHM2 SLAMF9 NRTN LGALS1 HBEGF PDGFB CTDNEP1 PDGFA LGALS4 SECTM1 SCRN2 MUC2 TEX261 ADAMTS17 GUCA2A CLPS SPINK4 OLFM4 TMUB1 ATP13A1 PRRG2 TBC1D12 CCL20 TATDN1 SINHCAF PRELP LRIG3 NSMF TTC21B MYDGF CCDC116 AMBP MBP CCDC112 HABP2 IFT56 COMMD3 CCN1 PPEF1 GDF15 CCDC47 TIMP2 SWT1 PROS1 LGALS12 TYMP DRC1 SPRED2 EGFL7 MEGF9 STC2 LAMB3 APOE SH3TC1 GDF9 GSDMD ADAMTS15 FAM3D DLL4 LAMC2 KLK3 PDZD7 LAMA5 APOB PRR12 GARRE1 CRYBG2 ACP3 FBLN1 NUDT1 FBRS SIPA1L3 GIP TAC1 LGALS8 CST3 SDHAF2 ANGEL1 ZG16 PLEKHA8 SELENOP TMEM231 NENF F5 GIGYF1 TCN2 TMEM101 ERAP1 VWF APOA1 BLTP2 CRIM1 PRSS23 MFAP1 VSTM2L GUCA2B METTL25 CGREF1 IL1RN TPRN MISO1 CFDP1 AGR3 GSN BBS12 CPN1 FGF9 IL15 BPGM USP35 GPATCH1 TRABD TGFA MARCHF7

Column: mmc2.xlsx-short_sheet-Table_of_potential_SIO-derived_compenents_that_could_contribute_to_ILC_support_and_differentiation_in_co-culture
Genes (173): DLL4 ATG16L2 TGFB1 FKTN FAM3D CX3CL1 EGFL7 TXLNA WNT3 ERAP1 CCL20 ADAMTS17 ADM GSN HBEGF GHRL BMP2 CCDC116 TGFBI MIF ATRN IK LGALS4 CPN1 SPRED2 TIMP2 MATN2 MUC13 FGFBP1 LIME1 FAM3B FGF9 ARL13B COL20A1 LAMC2 TNFSF13B IL15 LAMA3 CDC42EP1 TNFAIP2 ADAMTS15 LGALS3 APOOL CCDC93 JAG1 MEGF9 MESD TRIP6 TFF3 GRN BMP7 EFEMP2 FLT3LG MMP15 TFPI2 WNT9B IL18BP PRXL2A TMUB1 TYMP IL18 FGF19 BMP3 ODAD1 MEGF8 NENF CTF1 FGL2 CCDC112 JAG2 FGL1 CSF1 TGFA METRN ANGPT2 CPD GAS6 EFCAB7 LGALS1 PDGFA ASXL2 PDGFB LIF BLOC1S5 AIMP1 CRIM1 SCRN2 AGR2 ADM2 FAM3C ADAMTSL5 PRRG2 MMP7 MMP14 CCN1 FBLN1 CCDC47 MBP LAMB1 IGFBP4 GDF11 NRTN VEGFA LRIG3 CMTM6 TPRN LLPH LAMC1 CFI CHMP1A GDF9 KITLG LGALS8 APLP1 BTC CCL28 FBRS TULP3 CCL25 NAMPT LAMA5 CGREF1 LGALS12 POSTN SDHAF2 TNFSF15 HABP2 FCGBP IFT25 MMP28 TIMP3 CCDC9 TM2D2 GIP VEGFC DHX57 COL11A2 NPTX1 DLL1 INSL6 BMP1 NSMF HGFAC SOCS5 VEGFB HDGF ITPRIP FGFBP3 NAT14 LRIG1 TWSG1 EDN2 ARPC1A CPQ SPRED3 APOO MUC2 AREG EDN1 GUCA2B IQCB1 GDF15 IL1RN MYDGF EDN3 CKLF THBS1 GUCA2A CXCL16 CHGB CMTM4 CCN2 AGR3
